Gene lists read by software from the paper's tables and supplementary files (Rummagene). Names were converted to human gene symbols, whatever the organism studied; row order is not kept.

Genes (8): CASP10, CYLD, IFIH1, MAPK12, NFKBIA, RELA, TANK, TNF
Column: 253_2024_Article_13041.nxml-Table_3-Gene_id; 253_2024_Article_13041.nxml-Table_3-Gene_name

Genes (23): ATG12, CASP10, CASP8, CHUK, DHX58, IKBKB, IRF3, IRF7, MAP3K7, MAPK11, MAPK12, MAPK8, NFKB1, NFKBIB, NLRX1, PIN1, RIGI, SIKE1, TANK, TRADD, TRAF2, TRAF3, TRAF6
Column: 253_2024_Article_13041.nxml-Table_4-Gene_id; 253_2024_Article_13041.nxml-Table_4-Gene_name

Genes (21): ATG12, CYLD, IFIH1, IKBKB, IL12A, IRF3, IRF7, MAPK12, MAPK13, MAPK9, NFKBIA, NFKBIB, NLRX1, OTUD5, RELA, RIGI, RNF125, TANK, TBKBP1, TRAF3, TRIM25
Column: 253_2024_13041_MOESM1_ESM.pdf-0-Gene_id; 253_2024_13041_MOESM1_ESM.pdf-0-Gene_name

Genes (6): ATG12, IKBKB, IRF3, RNF125, STING1, TANK
Column: 253_2024_13041_MOESM1_ESM.pdf-1-Gene_id; 253_2024_13041_MOESM1_ESM.pdf-1-Gene_name

Paper: PMC10869376
